Source: Rummagene, which extracts columns of genes from supplementary tables. Genes are given as human symbols even where the study used another organism, and not in the table's order.

Genes (7): FNDC1, HLA-DRB1, LMO7, RGPD4, SDK1, TMEM177, TPSB2
Column: 12863_2021_975_MOESM8_ESM.csv--Gene_CpG
Caption: each of the CHD GWASs. We were able to conduct analysis for 1316 and 1**2**  Additional file 8: Table S2. CpG sites identified with potential causal effect on CHD risk by Two-sample Mendelian Randomization. Available for download at https://github.com/liming81/Heart_mQTL

Paper: PMC8194170
